Gene lists read by software from the paper's tables and supplementary files (Rummagene). Names were converted to human gene symbols, whatever the organism studied; row order is not kept.

Genes (1408): A2M AARS1 AASDHPPT ABCD1 ABCD3 ABCE1 ABCF1 ABCF2-H2BK1 ACAD9 ACIN1 ACLY ACO1 ACOT7 ACP1 ACP3 ACSL3 ACTBL2 ACTC1 ACTG1 ACTL6A ACTN1 ACTN4 ACTR1A ACTR2 ACTR3 ADAP1 ADAR ADH1B ADPRS ADRM1 AEBP1 AFF4 AFG3L2 AGL AGO1 AGO2 AGO3 AHCY AHCYL2 AHDC1 AHNAK AHSA1 AIFM1 AIMP1 AIMP2 AKR1A1 AKR1B1 AKR1B10 AKR1B15 AKR7A2 AKT1 ALB ALDH18A1 ALDH2 ALDOA ALDOC ALG5 ALYREF AMPD2 ANK3 ANKRD44 ANXA1 ANXA2 ANXA5 ANXA6 ANXA7 AP1G1 AP1M1 AP2A1 AP2A2 AP2M1 AP2S1 AP3B1 AP3D1 AP3M1 AP3S1 APOA2 APRT ARCN1 ARF3 ARF4 ARF6 ARG1 ARHGDIA ARL1 ARL2 ARL3 ARL8A ARL8B ARPC1B ARPC2 ARPC4 ARX ASNS ATAD2B ATAD3A ATAD3B ATG4B ATIC ATP1A1 ATP2A2 ATP5F1A ATP5F1B ATP5F1C ATP5IF1 ATP5MG ATP6AP2 ATP6V1A ATP6V1H ATRIP ATXN10 AURKB B4GAT1 BAZ1B BCCIP BCKDK BCLAF1 BIRC6 BLMH BLOC1S2 BLTP3A BLVRA BMP1 BMS1 BRIX1 BTN1A1 BUB3 BUD23 BZW2 C1QBP C1orf141 C1orf35 CA2 CACTIN CACYBP CAD CALCOCO1 CALR CALR3 CALU CAMK2B CAND1 CANX CAP1 CAPN1 CAPRIN1 CAPZA1 CAPZB CARM1 CASP14 CAT CBR1 CBS CBX3 CCAR1 CCAR2 CCL23 CCM2 CCT2 CCT3 CCT4 CCT5 CCT6A CCT7 CCT8 CD36 CDC5L CDK1 CDK2 CDK5 CFAP57 CFAP69 CFL1 CFL2 CHCHD2 CHD2 CHD4 CHMP5 CHORDC1 CHTOP CHUK CINP CIP2A CKAP5 CKB CKMT1A CLGN CLIC1 CLTA CLTC CLU CMPK1 CMTR1 CNGB1 CNIH4 CNP CNTNAP4 COIL COL1A1 COLGALT1 COMMD2 COPA COPB1 COPB2 COPE COPG1 COPG2 COPZ1 COQ8A CORO1C COXFA4 CPAMD8 CPNE3 CPSF1 CPSF2 CPSF6 CPSF7 CPVL CRTAP CRY1 CSE1L CSK CSNK1D CSNK2A1 CSNK2A2 CSNK2B CSTA CTCF CTPS1 CTPS2 CTSD CUL2 CUL5 CWF19L1 CXXC4 CYCS CYFIP2 DAP3 DARS1 DARS2 DCAF7 DCD DCT DCTN1 DCTN2 DCXR DDB1 DDOST DDX1 DDX17 DDX18 DDX19A DDX20 DDX21 DDX23 DDX27 DDX39A DDX39B DDX3X DDX46 DDX47 DDX5 DDX50 DDX6 DENND5A DEPDC1 DGCR8 DHFR DHX15 DHX16 DHX30 DHX36 DHX38 DHX9 DIAPH1 DIAPH3 DIS3 DIXDC1 DKC1 DLAT DLD DNAAF1 DNAAF9 DNAH17 DNAJA1 DNAJA2 DNAJA3 DNAJA4 DNAJC10 DNM1L DNM2 DNM3 DOCK2 DOCK4 DPM1 DPY19L1 DPYSL2 DRG1 DRG2 DSG1 DSP DSTN DTYMK DYNC1H1 DYNC1LI1 EBNA1BP2 ECHDC1 EEF1A1 EEF1A2 EEF1B2 EEF1D EEF1E1 EEF1G EEF2 EFTUD2 EHD1 EIF2AK2 EIF2B1 EIF2B2 EIF2S1 EIF2S2 EIF2S3 EIF3A EIF3B EIF3CL EIF3D EIF3E EIF3F EIF3G EIF3H EIF3I EIF3J EIF3K EIF3L EIF3M EIF4A1 EIF4A3 EIF4B EIF4E EIF4E2 EIF4G1 EIF5 EIF5A EIF5B EIF6 ELAVL1 ELAVL2 ELL3 ELOVL5 EMC1 EMC2 EMD ENO1 EPB41L3 EPRS1 ERCC6L2 ERH ERI1 ERLIN2 ERP29 ETF1 ETFA EVI5 EVPL EWSR1 EXOSC10 EXOSC3 FAF2 FAM120A FAM193B FARSA FARSB FASN FAU FBL FGFR1 FH FIGNL1 FILIP1 FIP1L1 FKBP1A FKBP4 FLG2 FLII FLNA FLNB FLNC FLOT2 FLRT1 FMR1 FPGT-TNNI3K FRYL FSIP2 FTSJ3 FUBP1 FUBP3 FUS FXR1 FXR2 G3BP1 G3BP2 G6PD GALK1 GANAB GAPDH GARS1 GART GCN1 GDI2 GEMIN4 GEMIN5 GFPT1 GFPT2 GIGYF2 GJA1 GLMN GLUD1 GLUL GMDS GNA12 GNAI2 GNB1 GNL1 GNL3 GON4L GOT2 GPATCH11 GPI GPX2 GRWD1 GSPT1 GSTM3 GSTP1 GTF2I GTPBP1 GTPBP4 GYG1 GYS1 GYS2 H1-0 H1-10 H1-2 H1-3 H1-4 H2AC19 H2AZ1 H2BC3 H3C1 H4C14 HACD3 HADHA HADHB HAPLN2 HARS1 HAT1 HBA1 HBG1 HBS1L HDAC1 HDDC2 HDGF HDLBP HEATR1 HEATR3 HELLS HIGD1A HINT1 HK1 HMGA1 HMGB1 HNRNPA0 HNRNPA1 HNRNPA2B1 HNRNPA3 HNRNPAB HNRNPC HNRNPD HNRNPDL HNRNPF HNRNPH1 HNRNPH2 HNRNPH3 HNRNPK HNRNPL HNRNPM HNRNPR HNRNPU HNRNPUL1 HNRNPUL2 HP1BP3 HPRT1 HRNR HROB HSD17B10 HSD17B12 HSD17B4 HSP90AA1 HSP90AB1 HSP90B1 HSPA13 HSPA1B HSPA4 HSPA4L HSPA5 HSPA8 HSPA9 HSPB1 HSPD1 HSPE1 HSPH1 HTATSF1 HTRA1 HTT HYCC1 HYOU1 IARS1 ICMT IDH1 IDH2 IDH3B IFIT1 IGF2BP1 IGF2BP2 IGF2BP3 IGHMBP2 IL1RAPL1 ILF2 ILF3 ILK ILKAP IMMP1L IMMT IMPDH2 INTS3 INTS6L IPO11 IPO4 IPO5 IPO7 IPO8 IPO9 IQGAP1 IREB2 IRS4 ISYNA1 ITFG1 IVNS1ABP JMJD8 JUP KANK2 KANSL1L KARS1 KATNA1 KCNG3 KEAP1 KHDRBS1 KHSRP KIAA1549 KIF11 KIF1A KIF20B KIF2A KIF2C KIF5B KIFBP KLB KPNA2 KPNA6 KPNB1 KPRP KRT1 KRT10 KRT13 KRT14 KRT16 KRT17 KRT19 KRT2 KRT3 KRT38 KRT5 KRT6A KRT6B KRT72 KRT77 KRT78 KRT8 KRT84 KRT9 KYAT3 LANCL1 LAP3 LARP1 LARS1 LARS2 LAS1L LBR LCN1 LDHA LDHAL6A LDHB LGALS3 LIG1 LMAN1 LMNA LMNB1 LMNB2 LOC441239 LONP1 LPL LRP1 LRP1B LRP2 LRPPRC LRRC40 LRRIQ4 LRTM3 LSAMP LSM12 LSM4 LTF LUC7L LUC7L2 LUC7L3 LYAR LYZ MAD2L1 MAEA MAGED1 MAGED2 MAGI3 MAGOHB MAGT1 MAN1A1 MAP1A MAP2K2 MAP3K4 MAPK6 MARCHF5 MARS1 MAT2A MATR3 MAVS MBD3 MBP MCCC2 MCM10 MCM2 MCM3 MCM4 MCM5 MCM6 MCM7 MDH1 MDH2 MDN1 METAP2 MICU3 MIF MIF4GD MLEC MMP19 MOB2 MOV10 MPHOSPH9 MRPL39 MRPL4 MRPS15 MRPS17 MRPS22 MRPS31 MRPS34 MRPS7 MRPS9 MRTO4 MSH2 MSH5 MSH6 MSN MT-CO2 MTA2 MTAP MTDH MTHFD1 MTHFD1L MYBBP1A MYG1 MYH10 MYH13 MYH2 MYH6 MYH7 MYH9 MYL12B MYL6B MYO1A MYO1B MYO1C NAA10 NAA15 NAA25 NAMPT NAP1L1 NAP1L4 NAT10 NAT14 NCAPH NCBP1 NCLN NDNF NDUFA10 NDUFA13 NDUFA9 NDUFS1 NDUFS3 NDUFS7 NEDD8-MDP1 NEFM NEK9 NELFE NEMF NEO1 NEU1 NHLRC2 NID1 NIFK NIP7 NIPSNAP1 NIPSNAP2 NME1 NMT2 NOB1 NOC2L NOL10 NOL9 NOLC1 NONO NOP2 NOP56 NOP58 NPEPPS NPM1 NRG2 NSDHL NSF NSUN2 NT5DC2 NTPCR NUAK1 NUCB2 NUCLEOLIN NUDT21 NUP155 NUP160 NUP205 NUP93 NXF1 OLA1 ORC3 OSBPL8 OSGEP OXSR1 P4HB PA2G4 PABPC1 PABPC4 PABPN1 PAFAH1B2 PAFAH1B3 PAICS PAK3 PARK7 PARP1 PC PCBP1 PCBP2 PCDHGA10 PCK2 PCLO PCMT1 PCNA PCNX1 PCOLCE PCSK5 PDCD11 PDCD6 PDCD6IP PDHA1 PDHB PDIA3 PDIA4 PDIA6 PDK3 PDLIM5 PDS5B PEDS1-UBE2V1 PEX5L PFAS PFDN2 PFKL PFKM PFKP PFN1 PFN2 PGAM5 PGD PGK1 PGM3 PGRMC1 PHB1 PHB2 PHF21A PHF6 PHGDH PIK3R2 PIKFYVE PIP PIP5K1C PKLR PKM PKN2 PKP1 PLA2G6 PLBD2 PLCH1 PLOD1 PLS3 PNN POLD1 POLR1C POLR2E POLR2H POU3F1 PPA1 PPA2 PPAN-P2RY11 PPHLN1 PPIA PPIB PPIP5K2 PPM1B PPM1F PPM1G PPP1CA PPP1CB PPP1CC PPP2CA PPP2R1B PPP2R2A PRAF2 PRDX1 PRDX2 PRDX3 PRDX4 PRDX6 PRKAA1 PRKACA PRKAR2A PRKDC PRMT1 PRMT5 PRP4K PRPF19 PRPF31 PRPF4 PRPF40A PRPF6 PRPF8 PRPS1 PRPS2 PRPSAP1 PRPSAP2 PRSS23 PRSS3 PSAT1 PSIP1 PSMA1 PSMA2 PSMA3 PSMA4 PSMA5 PSMA6 PSMA7 PSMB1 PSMB2 PSMB3 PSMB4 PSMB5 PSMB6 PSMC1 PSMC2 PSMC3 PSMC4 PSMC5 PSMC6 PSMD1 PSMD11 PSMD12 PSMD13 PSMD14 PSMD2 PSMD3 PSMD4 PSMD6 PSMD7 PSME3 PSPC1 PTBP1 PTBP2 PTCD3 PTGES3L-AARSD1 PTK2 PTPN21 PTRH2 PTS PUF60 PUM1 PURA PUS1 PWP1 PXDN PYCR2 PYCR3 PYGB PYGL PYROXD2 QARS1 QNG1 RAB11B RAB13 RAB14 RAB15 RAB18 RAB1B RAB21 RAB2A RAB35 RAB3C RAB3GAP2 RAB5A RAB5C RAB6A RAB7A RAB8B RAB9A RABL3 RAC1 RAC3 RACK1 RAD50 RAE1 RAG2 RALA RALYL RAN RANBP1 RANBP2 RANGAP1 RARS1 RBBP4 RBBP7 RBM10 RBM12B RBM14 RBM15 RBM25 RBM28 RBM3 RBM39 RBM5 RBM6 RBMX RBX1 RCC1 RCC2 RCN2 RELCH REXO4 RFC2 RFC3 RFC5 RHEB RHOT2 RIC1 RIMBP2 RIOK3 RNF44 RNGTT RNPS1 RO60 ROCK1 RPA1 RPA3 RPL10 RPL10A RPL11 RPL12 RPL13 RPL13A RPL14 RPL15 RPL17-C18orf32 RPL18 RPL18A RPL19 RPL21 RPL22 RPL23 RPL23A RPL24 RPL26 RPL27 RPL27A RPL28 RPL29 RPL3 RPL30 RPL31 RPL32 RPL34 RPL35 RPL35A RPL36 RPL36A-HNRNPH2 RPL37A RPL38 RPL39 RPL4 RPL5 RPL6 RPL7 RPL7A RPL8 RPL9 RPLP0 RPLP2 RPN1 RPN2 RPS11 RPS12 RPS13 RPS14 RPS15 RPS15A RPS16 RPS17 RPS18 RPS19 RPS2 RPS20 RPS23 RPS24 RPS25 RPS26 RPS27 RPS27A RPS28 RPS3 RPS3A RPS4X RPS5 RPS6 RPS6KA1 RPS7 RPS8 RPS9 RPSA RPUSD4 RRM1 RRP1 RRP1B RSL1D1 RTCA RTCB RTRAF RUVBL1 RUVBL2 S100A7 S100A8 S100A9 SAE1 SAFB SAFB2 SALL2 SAR1A SARS1 SART1 SBDS SCAMP3 SCFD1 SCIN SCP2 SCYL2 SEC11A SEC13 SEC22B SEC23A SEC24A SEC24C SEC63 SEH1L SELENOI SEMA3C SEMA3F SEMA6D SEPHS1 SEPTIN2 SEPTIN7 SEPTIN8 SEPTIN9 SERBP1 SERPINB12 SERPINB3 SERPINB6 SERPINF1 SERPINH1 SETX SF1 SF3A3 SF3B1 SF3B3 SF3B5 SF3B6 SFPQ SFXN1 SH3PXD2A SHMT2 SHROOM4 SLAIN2 SLC16A1 SLC25A1 SLC25A10 SLC25A11 SLC25A12 SLC25A13 SLC25A24 SLC25A27 SLC25A3 SLC25A5 SLC25A6 SLC32A1 SLC3A2 SLC6A15 SLTM SMARCA1 SMARCA4 SMARCA5 SMARCB1 SMARCC2 SMC1A SMC2 SMC3 SMC4 SMC5 SMCHD1 SMN1 SND1 SNRNP200 SNRNP40 SNRNP70 SNRPA SNRPA1 SNRPC SNRPD1 SNRPD2 SNRPD3 SNRPE SNRPF SNRPG SNRPN SNTB2 SNTG2 SNX2 SNX6 SOAT1 SOWAHD SPIN1 SPIN4 SPOP SPTAN1 SPTBN1 SPTBN5 SPTLC1 SRM SRP68 SRP72 SRP9 SRPK1 SRPRB SRRT SRSF1 SRSF10 SRSF11 SRSF2 SRSF3 SRSF4 SRSF5 SRSF6 SRSF7 SRSF9 SSB SSBP1 SSNA1 SSR3 SSR4 SSRP1 ST13 STAG2 STAT1 STAT3 STAU1 STEEP1 STIP1 STK24 STK38 STK38L STMN1 STOML2 STON2 STOX1 STRAP STT3A STX7 STXBP1 SUMO3 SUPT16H SURF4 SYNCRIP SYNE1 SYNE2 TAF15 TAGLN2 TARDBP TARS1 TARS2 TBC1D8B TBC1D9B TBCK TBK1 TBL3 TBXA2R TC2N TCEA3 TCERG1 TCP1 TENM2 TENT5A TFG TGM1 TGM2 TGM3 THBS1 THBS3 THOC2 THOC3 THRAP3 TIAL1 TIMM23 TIMM44 TIMM50 TINAGL1 TJP1 TJP2 TKT TLN1 TLR6 TMED10 TMEM109 TMEM263 TMEM33 TMPO TNIK TNK2 TNPO1 TNPO3 TNRC6B TOMM22 TOP1 TOP2A TOP2B TOPAZ1 TPI1 TPM3 TPP2 TRA2A TRA2B TRAF4 TRAP1 TRIM28 TRIM4 TRIM59 TRIM7 TRIM72 TRIP13 TRMT10C TRMT1L TSFM TSG101 TSPO TSR1 TTLL12 TTN TUBA1B TUBA4A TUBAL3 TUBB TUBB1 TUBB2A TUBB2B TUBB3 TUBB4A TUBB4B TUBB6 TUBG1 TUBGCP2 TUFM TWF2 TXN TXN2 TXNDC5 TXNRD1 U2AF1 U2AF2 UBA1 UBA2 UBA5 UBAP2L UBE2E3 UBE2I UBE2M UBE2N UBE3A UBE4A UBXN1 UGDH UGGT1 UGT1A9 UMPS UNC45A UPF1 UQCRC2 USO1 USP10 USP14 USP15 USP7 UTP15 UTP18 VANGL2 VARS1 VAT1 VCL VCP VDAC1 VDAC2 VDAC3 VEGFC VIM VN1R5 VPS26A VPS29 VPS33B VPS35 VPS45 VRK1 VTN WARS1 WASHC4 WBP11 WDR1 WDR6 WDR64 WDR75 WDR76 WDR82 WWP1 XAGE1A XDH XIAP XPNPEP3 XPO1 XPO5 XPO7 XPOT XRCC5 XRCC6 XRN2 YARS1 YBX1 YLPM1 YTHDC1 YTHDF2 YWHAE YWHAG ZBTB1 ZC3H13 ZDBF2 ZEB2 ZFHX4 ZFPM2 ZFR2 ZMYND11 ZNF326 ZNF48 ZNF622 ZNF681 ZNF79 ZNG1A
Column: 42003_2025_8065_MOESM2_ESM.xlsx-Data_3-Unnamed_2

Paper: PMC12006306
